Gene lists read by software from the paper's tables and supplementary files (Rummagene). Names were converted to human gene symbols, whatever the organism studied; row order is not kept.

Genes (1704): A2ML1, A4GALT, AAAS, AAMDC, AARS2, AARSD1, AASDH, ABCA10, ABCA13, ABCA2, ABCA7, ABCA9, ABCC11, ABCC4, ABCC5, ABCC6, ABCD4, ABHD1, ABHD10, ABHD14A, ABHD17A, ABTB3, ACACA, ACACB, ACAT2, ACIN1, ACOT4, ACSF3, ACSL1, ACTL7A, ACTL7B, ACTL8, ACTMAP, ACTN1, ACTRT2, ADA2, ADAM11, ADAM15, ADAM32, ADAMTS17, ADAMTS2, ADAMTS4, ADAMTS7, ADAMTS8, ADAMTSL3, ADARB1, ADARB2, ADCK2, ADCK5, ADCY10, ADCY6, ADCY7, ADCY9, ADGRB1, ADGRD1, ADGRE1, ADGRF3, ADGRG4, ADGRG5, ADGRV1, ADNP2, ADRB2, ADSS1, AEN, AGFG2, AGMAT, AGPAT5, AGRN, AGT, AGXT, AHDC1, AHNAK2, AIF1L, AJAP1, AKAP12, AKAP13, AKAP5, AKAP6, ALDH16A1, ALDH3A1, ALDH3B2, ALDH4A1, ALMS1, ALPK2, ALPP, ALS2CL, AMACR, AMH, ANGEL2, ANK1, ANK2, ANKLE2, ANKMY1, ANKRD18B, ANKRD27, ANKRD30B, ANKRD31, ANKRD52, ANKRD53, ANKRD6, ANKRD62, ANKS1B, ANLN, ANO1, ANXA9, APBB3, APC, APOBEC3H, APOBR, APOC3, APOL1, APOL5, AQP7, ARAP1, ARAP3, ARFGAP2, ARFGAP3, ARHGAP17, ARHGAP23, ARHGAP24, ARHGAP26, ARHGAP30, ARHGAP45, ARHGEF10, ARHGEF10L, ARHGEF11, ARHGEF16, ARHGEF19, ARHGEF3, ARL10, ARL5C, ARMC5, ARPC1B, ARSH, ARSL, ART5, ARVCF, ASAP2, ASB2, ASB6, ASNSD1, ASTN2, ATF5, ATF7IP, ATF7IP2, ATG2B, ATMIN, ATOSB, ATP13A2, ATP1A4, ATP2A3, ATP2B1, ATP2B3, ATP2C2, ATP6V0A2, ATP7B, ATP8B2, AXIN1, AXL, B3GLCT, B3GNT8, B4GALNT2, B4GALNT4, B4GALT2, B4GALT3, BABAM1, BAG3, BANP, BBOF1, BBS2, BBS4, BCAM, BCL11A, BCL2L15, BCOR, BCR, BDP1, BEGAIN, BEND5, BEST1, BGN, BICRA, BIRC5, BLK, BMS1, BOC, BPI, BPIFB4, BRCA2, BRDT, BSN, BTBD8, C10orf71, C11orf42, C12orf43, C17orf107, C1QA, C1orf159, C21orf58, C2CD2, C3, C3orf18, C4orf33, C4orf50, C5AR1, C5orf47, C7orf57, C8G, C8orf48, CA14, CA6, CACNA1C, CACNA1D, CACNA1G, CACNB3, CADM3, CALCA, CAMTA1, CAND2, CAPN14, CAPN15, CARD9, CARHSP1, CARS2, CASKIN2, CASP9, CASQ2, CASZ1, CBFA2T2, CBR1, CBR3, CCDC102A, CCDC110, CCDC136, CCDC154, CCDC17, CCDC170, CCDC18, CCDC183, CCDC30, CCDC33, CCDC40, CCDC51, CCDC57, CCDC61, CCDC66, CCDC88C, CCDC9, CCKAR, CCL25, CCM2, CCNT2, CCT5, CCT6B, CCT8L2, CD151, CD2, CD200, CD248, CD276, CD300E, CD33, CD4, CD6, CD82, CD93, CDC27, CDCP1, CDCP2, CDH23, CDH3, CDH4, CDHR1, CDHR2, CDHR4, CDK12, CDK13, CDK18, CDPF1, CDT1, CEACAM18, CELSR2, CENPF, CEP126, CEP128, CEP170B, CEP250, CEP295, CEP55, CEP72, CERCAM, CERS3, CFAP46, CFHR3, CFHR5, CFTR, CHAT, CHCHD10, CHD1, CHDH, CHGA, CHGB, CHID1, CHRNB1, CIBAR2, CIDEA, CIITA, CIMIP6, CINP, CIROZ, CITED1, CKB, CLCN7, CLEC10A, CLEC1A, CLEC6A, CLMP, CLPTM1, CMKLR2, CNNM2, CNOT12, CNOT6, CNPPD1, CNR2, CNTRL, COL17A1, COL18A1, COL20A1, COL24A1, COL26A1, COL27A1, COL2A1, COL4A2, COL5A3, COL6A2, COL6A3, COL6A5, COL7A1, COL9A3, CORT, CPA1, CPA4, CPAMD8, CPEB3, CPOX, CPSF7, CPXCR1, CPXM2, CRACD, CRB2, CRISPLD2, CRNKL1, CRTAM, CRYGB, CSF1, CSF3, CSPG4, CSRNP1, CST3, CSTPP1, CTC1, CTDNEP1, CTSB, CTSH, CTU2, CUEDC1, CUX2, CWH43, CXXC1, CXorf58, CYP20A1, CYP2A6, CYP2D6, CYP2J2, CYSLTR1, CYTH3, DAAM1, DAW1, DCHS2, DDI1, DDX51, DDX53, DDX56, DDX60L, DENND1C, DENND4C, DEPDC5, DEPTOR, DEUP1, DGCR6, DGCR6L, DGLUCY, DHCR7, DHDH, DIDO1, DIP2C, DKC1, DKK1, DMGDH, DMKN, DMXL2, DNAAF1, DNAAF5, DNAH11, DNAH12, DNAH14, DNAH17, DNAH2, DNAI2, DNAI7, DNAJA1, DNAJC11, DNAJC30, DNAJC6, DNHD1, DNMT1, DOC2B, DOCK1, DOCK6, DOP1B, DPP7, DPYSL4, DRC2, DRC4, DSEL, DSG4, DSP, DSPP, DTL, DUSP5, DVL1, DYDC2, DYNC2H1, DYNC2I1, DYNC2I2, EBLN2, ECE2, ECHDC3, EDA2R, EDAR, EDDM3A, EEF1D, EEIG1, EFCAB13, EFEMP2, EFR3B, EHBP1L1, EHD1, EIF4G1, EIF5B, ELF3, ELOA, ELSPBP1, EMILIN2, ENPP3, ENPP7, ENTR1, ENTREP2, EP400, EPB41L1, EPB41L4B, EPHA1, EPHB2, EPHB4, EPX, ERN1, ESYT2, ETAA1, ETFB, ETV7, EVC, EVPL, EXD3, EXO1, EXOC3, EXOC4, EXOSC2, F10, F2, F2RL1, FA2H, FAAP100, FAAP24, FAH, FAM13B, FAM149A, FAM151A, FAM161B, FAM180B, FAM181A, FAM186B, FAM187B, FANCE, FASTKD5, FAT2, FAT3, FAT4, FBLIM1, FBLN2, FBN3, FBRSL1, FBXO25, FBXO44, FCAR, FCGBP, FCMR, FCRLA, FERMT1, FES, FFAR1, FGFBP2, FGFR3, FHAD1, FHOD3, FIP1L1, FKTN, FLRT1, FMN2, FNDC1, FNDC11, FOXD4, FREM2, FREM3, FRMD1, FRMD6, FRRS1, FRS2, FSIP2, FSTL4, FUT3, FZD5, GAA, GABRD, GAK, GAL3ST3, GALNT18, GALNT8, GAREM2, GARIN1A, GARIN4, GARIN5B, GARRE1, GASK1A, GATA5, GATD1, GATD3, GBF1, GCN1, GDF15, GEMIN4, GEMIN5, GFER, GFM1, GFPT2, GGA2, GGCT, GGH, GIMAP2, GJA3, GJA4, GJB7, GLB1, GLB1L3, GLI2, GLI3, GLRA2, GLYR1, GMEB2, GMPPA, GNB3, GNG11, GNLY, GOLGA4, GOLGA5, GP6, GPATCH1, GPER1, GPLD1, GPR101, GPR108, GPR142, GPR149, GPR153, GPR162, GPR19, GPR35, GPR37, GPR85, GPS1, GPSM1, GRAMD4, GREB1, GRIK4, GRIN3B, GRK4, GRM6, GRM7, GSAP, GSDMA, GSTZ1, GSX2, GTF2IRD1, GTPBP2, GUCA1B, GUCY1A1, GUCY2D, GYG2, H6PD, HABP2, HACL2, HAGH, HAPLN3, HAS3, HCFC1, HCN4, HECW1, HEG1, HELB, HEXD, HHAT, HHATL, HHIPL2, HID1, HIF3A, HINFP, HIVEP3, HLA-DQB1, HMGCL, HMGN4, HOXA7, HOXC4, HOXD12, HPS1, HRH1, HS3ST1, HS3ST6, HSBP1L1, HSP90AB1, HSPG2, HTT, HUWE1, HYKK, IBTK, ICE1, IDI2, IFIT2, IFNK, IFNL2, IFT74, IGDCC3, IGDCC4, IGFN1, IGHMBP2, IGSF10, IGSF9B, IL10RA, IL16, IL4R, INCENP, INPP4A, INPP5A, INPP5B, INPP5E, INPP5J, INTS6L, INVS, IPO7, IQCN, IQGAP3, IRAK2, IRF1, IRF2BP1, IRF7, IRX1, ISG15, ISL1, ISM2, ITGA11, ITGA4, ITGA9, ITGAX, ITGB2, ITIH5, ITM2C, ITPR3, ITPRID1, ITPRIPL1, JADE2, JAG1, JAKMIP3, JMJD4, KANK1, KANK4, KATNAL2, KATNIP, KCNE4, KCNG4, KCNH3, KCNJ12, KCNJ2, KCNK15, KCNN3, KCNV2, KCTD20, KDM2B, KDM4B, KDM5B, KEAP1, KHDRBS2, KHK, KIAA0586, KIAA1217, KIAA1328, KIAA1755, KIF19, KIF1A, KIF20B, KIF22, KIF2B, KIF2C, KIF7, KIFC2, KIRREL3, KLF16, KLF17, KLHDC7A, KLHL17, KLHL33, KLHL7, KLK14, KLK7, KNL1, KRABD3, KREMEN1, KRT2, KRT32, KRT35, KRT36, KRT37, KRT38, KRT5, KRT71, KRTAP1-4, KRTAP5-10, KRTAP5-4, KXD1, KY, KYNU, L1TD1, LAMA2, LAMA3, LAMA5, LAMB3, LAMB4, LAMC3, LARGE1, LARP6, LASP1, LBX2, LCN15, LCN8, LDLR, LGALS16, LGI2, LGMN, LIAT1, LILRA4, LIMK2, LINS1, LITAF, LMAN1L, LMBR1, LMF1, LMF2, LMNA, LMO7, LMTK1, LMX1B, LOXL2, LPAR2, LRP3, LRP8, LRRC27, LRRC43, LRRC52, LRRIQ4, LRRN4, LRTM3, LSG1, LSM3, LSP1, LTBP4, LTK, LXN, LY9, LY96, LYNX1, MACF1, MAG, MAGEA10, MAGEA11, MAGEA4, MAGEC3, MAK16, MAMDC4, MAMLD1, MAN1A1, MAN2B2, MAP10, MAP1B, MAP2K2, MAP3K19, MAP3K4, MAPK15, MAPK8IP3, MAPKBP1, MARCHF2, MARCHF7, MARVELD3, MAT1A, MATCAP1, MBD3L1, MBL2, MBOAT1, MCC, MCM3AP, MCM5, MCM7, MCMBP, MED12, MED16, MED9, MEFV, MEGF6, MELK, MEP1A, METTL22, METTL4, MFSD6L, MGAM, MGAT5B, MGME1, MIA2, MIA3, MICAL2, MIDEAS, MINAR1, MINDY1, MINK1, MLC1, MLLT6, MMP14, MMP27, MMP9, MMS19, MOB3C, MOCOS, MOCS3, MON1A, MORN4, MPHOSPH8, MPP3, MPPE1, MPPED1, MROH6, MRPL23, MRPL28, MRPL9, MRPS9, MS4A14, MS4A6A, MSANTD3, MST1, MSX1, MSX2, MT4, MTG2, MTHFD1, MTMR11, MTMR4, MTOR, MTRR, MUC2, MUC20, MUC4, MUC5B, MUC6, MVD, MYBPC2, MYH14, MYH7, MYH7B, MYLK2, MYMK, MYO16, MYO18A, MYO18B, MYO1C, MYO7B, MYO9B, MYOM2, MYOM3, MYOZ3, MYRF, MYRIP, NAA38, NAA60, NACAD, NAGA, NAGPA, NARF, NAV2, NAXE, NBEAL2, NCAN, NCOR2, NCR1, NDC80, NDUFA11, NEB, NECTIN1, NEFM, NEO1, NEUROG2, NFATC1, NFKB2, NHERF4, NIBAN2, NID2, NIPAL4, NIPBL, NISCH, NKAIN4, NKTR, NKX2-8, NLGN2, NLRC4, NLRP13, NLRP2, NLRP3, NLRP4, NLRP5, NLRP6, NLRP9, NLRX1, NMRAL1, NMT1, NOC2L, NOD1, NOD2, NOLC1, NOP14, NOP53, NOP56, NOS2, NPHS1, NPTX1, NPY, NQO2, NR1H3, NR1I2, NRK, NRP2, NSD1, NTRK2, NUAK2, NUB1, NUDT16, NUDT22, NUMA1, NUP153, NUP155, NUP160, NUP214, NYAP1, OAF, OAS1, OAS3, OASL, OBSCN, OBSL1, OCA2, ODF1, ODF4, OGDH, OGFOD2, OLFM1, OPN4, OPTN, OR10A6, OR10S1, OR10X1, OR11L1, OR13G1, OR13H1, OR14A16, OR1B1, OR1C1, OR1I1, OR1L8, OR1N1, OR2C1, OR2D2, OR2Y1, OR4A5, OR4C11, OR4K1, OR4K2, OR4X1, OR51B2, OR51F1, OR51I1, OR51V1, OR52B4, OR52E2, OR52R1, OR56A4, OR5AS1, OR5B2, OR5B3, OR5F1, OR5H14, OR5I1, OR5M10, OR5M3, OR5T1, OR5W2, OR6K6, OR6N1, OR6S1, OR7G3, OR8B4, OR8D1, OR8U3, OSBPL11, OTOGL, OTOP3, OTUD6B, OVGP1, OXA1L, OXER1, P2RY13, PADI4, PAIP2B, PALD1, PALMD, PAPLN, PAQR9, PARP10, PARP4, PARVG, PASD1, PATL2, PATZ1, PAX2, PAX9, PAXIP1, PBXIP1, PCBP3, PCDH12, PCDHB5, PCDHGA8, PCDHGB4, PCDHGC3, PCK2, PCNT, PCNX1, PCNX3, PCSK6, PCSK7, PCSK9, PCTP, PDE2A, PDE6A, PDE6C, PDE9A, PDHA1, PDIA2, PDK2, PDLIM2, PDLIM7, PDZD2, PEAR1, PELO, PER1, PEX10, PEX11G, PFAS, PFKP, PGAM5, PGBD3, PGLS, PGLYRP2, PGM5, PHACTR4, PHC1, PHETA2, PHKG1, PHTF2, PHYHIP, PIEZO1, PIEZO2, PIGC, PIGF, PIGZ, PIH1D1, PIKFYVE, PIM1, PIP4K2B, PITPNM1, PKD1, PKD1L2, PKMYT1, PKP1, PLA2G4A, PLA2G4D, PLA2G6, PLAT, PLCD3, PLEC, PLEKHG1, PLEKHG2, PLEKHG6, PLEKHH1, PLEKHH2, PLIN1, PLIN3, PLIN4, PLOD2, PLSCR3, PLXNA1, PLXNA4, PLXNB1, PLXNB3, PLXND1, PML, PNMA8A, PNO1, PNPLA2, PNPLA7, POLE, POLQ, POLR2E, POLR3B, POLRMT, POU6F2, PPAN-P2RY11, PPFIA3, PPFIA4, PPM1M, PPP1R21, PPP1R36, PPP1R3A, PPP5C, PPP6R2, PPRC1, PRAME, PRDM8, PRELP, PRG2, PRICKLE2, PRIMA1, PRKCB, PRKCG, PRMT2IP, PROC, PRODH, PRPF8, PRR5L, PRRC2B, PRRT2, PRSS38, PRSS57, PRUNE2, PRX, PSCA, PSEN2, PSMA4, PSMC6, PSMD13, PSMD5, PSMD8, PSPH, PTCH2, PTGDS, PTH2R, PTK2B, PTPN12, PTPN21, PTPN23, PTPRF, PTX4, PUDP, PVRIG, PXDNL, PXYLP1, PYROXD1, R3HCC1, R3HCC1L, RAB11FIP3, RABL6, RAD21L1, RAD50, RAP1GAP2, RAPGEF1, RAPGEF3, RASGRF2, RASL12, RASSF7, RBBP6, RBM27, RBM28, RBM33, RBM48, RBMS2, RBMXL3, RCBTB1, RECK, REP15, RESF1, RET, RFWD3, RFX5, RFX8, RGL3, RGMA, RGS3, RHOD, RHPN2, RIBC1, RIBC2, RIC8A, RIF1, RILPL1, RIPK4, RIPOR3, RMI1, RNF123, RNF213, RNF40, ROBO4, ROR1, ROR2, RP1L1, RPA1, RPGRIP1, RPP38, RPS16, RPS2, RPS25, RPS26, RPS4X, RPS5, RPS6KA1, RPS6KA2, RPTOR, RRAS, RREB1, RRM1, RRP12, RTL1, RTL5, RTL8B, RTP2, RTP4, RUFY4, RYR1, RYR3, S100Z, SACS, SALL2, SALL4, SAMD15, SARDH, SARM1, SAXO4, SBNO2, SBSPON, SCAF1, SCAI, SCAP, SCARF1, SCN10A, SCNN1B, SCRIB, SCRN2, SDCCAG8, SDHA, SDK1, SDK2, SDR39U1, SEC14L4, SEC14L5, SEC14L6, SEC16A, SEMA7A, SENP5, SERPINA4, SERPINB2, SERPINB8, SERPINF1, SERTAD3, SETDB2, SF3B2, SFI1, SFXN4, SGO2, SH2B1, SH2D2A, SH2D3C, SH2D7, SH3BP2, SH3TC1, SH3TC2, SHD, SHMT1, SHROOM3, SIGIRR, SIGLEC11, SIGLEC16, SIM2, SIRAL2, SIX5, SKIL, SLC12A5, SLC12A7, SLC12A8, SLC13A3, SLC15A3, SLC15A4, SLC16A3, SLC19A1, SLC22A12, SLC22A7, SLC24A4, SLC25A19, SLC26A1, SLC27A4, SLC2A4, SLC30A9, SLC35G2, SLC35G6, SLC36A3, SLC38A12, SLC38A2, SLC39A12, SLC39A13, SLC41A3, SLC45A4, SLC4A3, SLC52A3, SLC5A11, SLC5A6, SLC6A8, SLC7A10, SLCO1C1, SLCO2A1, SLCO2B1, SLCO4A1, SLF2, SLFNL1, SLIT3, SLK, SLX9, SMC4, SMCR8, SMG6, SMG8, SMTNL1, SMTNL2, SMYD4, SNAI1, SNAPC4, SNN, SNX19, SNX7, SNX8, SOCS6, SP2, SPAG1, SPATA2, SPATA31E1, SPATA33, SPECC1, SPEG, SPG7, SPMIP8, SPTAN1, SPTB, SPTBN4, SPTBN5, SRA1, SRARP, SRRM2, SRRT, SSC5D, SSH1, ST14, ST6GAL2, ST8SIA4, STAB1, STAP2, STARD13, STK17A, STK31, SUGP1, SULT2B1, SUMF1, SUN1, SUPT5H, SUPT6H, SVEP1, SVIL, SWAP70, SYK, SYN2, SYNE1, SYNE2, SYNE3, SYNE4, SYNGR4, SYNJ2, SYNM, SYT15, SYT3, SYTL1, SYTL3, TACC2, TACC3, TAF1C, TAF3, TAF4B, TAGLN, TAL1, TAMM41, TANC1, TAS2R38, TAS2R42, TASL, TASOR2, TBC1D1, TBC1D16, TBC1D25, TBC1D8, TBX4, TCF20, TCF25, TECR, TECTA, TEKT3, TELO2, TENT5D, TES, TEX55, TFB1M, TFIP11, TGFBRAP1, TGM5, TGM6, TH, THAP4, THEMIS2, THRAP3, THSD7B, THUMPD3, TIAM2, TIMELESS, TIRAP, TJP2, TLN2, TLR8, TMA16, TMC3, TMC4, TMC6, TMC8, TMCC2, TMCO6, TMED10, TMED4, TMEM108, TMEM119, TMEM132A, TMEM143, TMEM177, TMEM181, TMEM184A, TMEM198, TMEM270, TMEM35B, TMEM38B, TMEM51, TMEM61, TMEM9, TMEM91, TMEM94, TMIGD2, TMPRSS13, TMPRSS3, TMPRSS5, TMPRSS9, TMUB2, TNFRSF11A, TNFRSF13B, TNFRSF17, TNFRSF19, TNFRSF1A, TNFRSF1B, TNFSF12, TNN, TNRC18, TOB1, TOGARAM2, TONSL, TOP1MT, TOP6BL, TP53, TP53BP1, TP73, TPO, TPPP, TPSG1, TRAFD1, TRAK1, TRAPPC9, TRDN, TRIM17, TRIM22, TRIM3, TRIM51, TRIM56, TRIM66, TRIM69, TRIO, TRIOBP, TRIP10, TRIT1, TRMO, TRNAU1AP, TRPC6, TRPM4, TRPV1, TRRAP, TSC2, TSEN15, TSPAN32, TSPYL5, TSSC4, TTC3, TTLL1, TTLL3, TTLL4, TTLL8, TTLL9, TTN, TTYH2, TUBGCP3, TUBGCP6, TULP2, TXNDC15, TXNRD2, TYW2, UBQLN3, UBR4, UBR7, UBXN6, UCK1, UCMA, UCP2, UHRF1, ULK1, ULK2, ULK3, ULK4, UNC13A, UNKL, UPK3A, URB1, URGCP, USE1, USHBP1, USO1, USP10, USP17L2, USP2, USP20, USP26, USP29, USP33, USP44, USP45, USP53, VAC14, VASH2, VCAN, VCF1, VEZT, VMA12, VNN1, VPS18, VPS50, VWA3B, VWF, WDFY4, WDR18, WDR36, WDR43, WDR62, WDR73, WDR81, WDR87, WDR91, WDR93, WIPF1, WNK2, WRAP73, WWC1, WWP2, XIRP1, XIRP2, XPC, XRCC1, YEATS4, YIF1B, ZACN, ZAN, ZBED4, ZBTB40, ZBTB49, ZBTB7B, ZC3HAV1, ZEB1, ZFAND5, ZFAT, ZFHX3, ZFP36L2, ZFP90, ZFP91, ZFPM1, ZHX2, ZMYM1, ZNF10, ZNF100, ZNF107, ZNF141, ZNF16, ZNF177, ZNF181, ZNF185, ZNF205, ZNF214, ZNF215, ZNF239, ZNF280A, ZNF302, ZNF324, ZNF333, ZNF358, ZNF384, ZNF407, ZNF423, ZNF454, ZNF469, ZNF480, ZNF487, ZNF534, ZNF536, ZNF543, ZNF567, ZNF57, ZNF574, ZNF597, ZNF606, ZNF608, ZNF623, ZNF627, ZNF639, ZNF646, ZNF667, ZNF668, ZNF671, ZNF681, ZNF7, ZNF701, ZNF71, ZNF713, ZNF714, ZNF716, ZNF730, ZNF737, ZNF770, ZNF774, ZNF775, ZNF778, ZNF804A, ZNF830, ZNF831, ZNF860, ZNF862, ZNF880, ZNHIT2, ZNRF4, ZSCAN5C, ZZEF1
Column: pone.0101412.s007.xls-Spinal_Cord-Unnamed_3
Caption: at a depth of 20 reads per SNV (all these SNVs are supplied in **file S1**)  Tables containing all tissue-specific SNVs from individual C.(XLS)  Click here for additional data file

Genes (2120): A2ML1, A4GALT, AAMDC, AARS2, AARSD1, AASDH, ABAT, ABCA10, ABCA2, ABCA3, ABCA7, ABCA9, ABCC11, ABCC5, ABCC6, ABCD4, ABHD1, ABHD10, ABHD17A, ABI3, ABTB3, ACACA, ACACB, ACADS, ACAN, ACAT2, ACIN1, ACO2, ACP2, ACSF3, ACSL1, ACTL7A, ACTL7B, ACTL8, ACTMAP, ACTN1, ACTRT2, ACVR1, ADAM15, ADAM21, ADAMTS13, ADAMTS17, ADAMTS2, ADAMTS4, ADAMTS7, ADAMTS8, ADAMTSL1, ADARB1, ADCK2, ADCK5, ADCY10, ADCY7, ADCY9, ADGRA1, ADGRD1, ADGRE1, ADGRE2, ADGRE3, ADGRG1, ADGRG4, ADGRG5, ADGRV1, ADNP2, ADRB2, AEN, AFP, AGAP2, AGFG2, AGMAT, AGPAT5, AGT, AGXT, AHDC1, AHNAK2, AHSG, AIF1L, AIFM2, AIP, AJAP1, AKAP12, AKAP13, AKAP6, AKNA, ALDH16A1, ALDH3A1, ALDH3B2, ALDH4A1, ALMS1, ALOX15B, ALPK2, ALPK3, ALPP, AMACR, AMZ1, ANAPC2, ANK1, ANK2, ANKK1, ANKLE1, ANKLE2, ANKMY1, ANKRD18B, ANKRD24, ANKRD27, ANKRD30B, ANKRD31, ANKRD35, ANKRD52, ANKRD6, ANKS1B, ANLN, ANO1, ANO7, ANXA9, APBA3, APBB3, APC, APCDD1, APOBEC1, APOBR, APOL5, AQP12B, AQP7, ARAP3, ARC, ARFGAP2, ARFGAP3, ARFIP2, ARFRP1, ARHGAP17, ARHGAP23, ARHGAP24, ARHGAP25, ARHGAP26, ARHGAP30, ARHGAP31, ARHGEF10, ARHGEF11, ARHGEF15, ARHGEF16, ARHGEF19, ARHGEF26, ARHGEF3, ARHGEF37, ARID3A, ARID3B, ARL10, ARL5C, ARMC5, ARMCX3, ARPC1B, ARPC2, ARSD, ARSH, ART5, ARVCF, ASAP2, ASB2, ASB6, ASNSD1, ASPDH, ASPRV1, ASTL, ASTN2, ATF5, ATF7IP, ATF7IP2, ATG2A, ATG2B, ATOH1, ATOSB, ATP12A, ATP13A2, ATP2A3, ATP2B1, ATP2B3, ATP2C2, ATP6V0A2, ATP6V1B1, ATP7B, ATP8B2, ATXN1L, AURKC, AXIN1, AXL, AZU1, B3GLCT, B3GNT4, B3GNT8, B4GALNT4, B4GALT3, BABAM1, BAG3, BANP, BBS2, BBS4, BCAM, BCL11A, BCL11B, BCL2, BCL2A1, BCL2L13, BCL2L15, BCOR, BCR, BDP1, BEGAIN, BEND5, BEST1, BFSP2, BGN, BHLHE40, BICRA, BIRC5, BLK, BLNK, BLVRB, BPI, BPIFB4, BRCA2, BRDT, BSG, BSN, BSND, BST2, BTBD8, BTN1A1, C10orf71, C11orf42, C11orf68, C12orf43, C16orf96, C17orf58, C18orf21, C19orf53, C19orf73, C1QA, C1QTNF5, C1orf159, C1orf174, C20orf96, C21orf58, C2CD2, C3, C3orf18, C4orf33, C5AR1, C5orf47, C6orf141, C7orf57, C8orf48, C9orf50, CA14, CACNA1A, CACNA1D, CACNA1G, CACNA1H, CACNA1I, CACNA1S, CACNB3, CADM3, CALCA, CALML5, CAMKK2, CAMTA1, CAND2, CAPN15, CARD10, CARD9, CARS2, CASKIN2, CASP10, CASP9, CASQ2, CASZ1, CATIP, CATSPER1, CBR1, CBR3, CCDC106, CCDC107, CCDC116, CCDC136, CCDC137, CCDC154, CCDC157, CCDC170, CCDC18, CCDC183, CCDC30, CCDC40, CCDC51, CCDC57, CCDC61, CCDC66, CCDC86, CCDC88B, CCDC88C, CCDC9, CCDC91, CCKAR, CCL25, CCM2, CCP110, CCT5, CCT6B, CCT8L2, CD151, CD2, CD27, CD276, CD300E, CD300LF, CD300LG, CD33, CD4, CD6, CD82, CD8B, CDC123, CDC27, CDC42BPG, CDCP1, CDCP2, CDH11, CDH15, CDH3, CDH6, CDHR1, CDHR2, CDHR4, CDHR5, CDK12, CDK13, CDPF1, CDT1, CEACAM18, CELA3A, CELSR2, CEMIP, CENPF, CEP126, CEP128, CEP164, CEP170B, CEP290, CEP350, CEP55, CEP78, CEP85, CERCAM, CERS3, CFAP46, CFAP69, CFAP77, CFHR3, CFHR5, CFTR, CGNL1, CHAT, CHCHD10, CHD1, CHDH, CHGA, CHID1, CHTF18, CIC, CIDEA, CIITA, CILP, CILP2, CIMIP6, CINP, CIROZ, CKAP2, CKB, CLDN24, CLEC10A, CLEC3B, CLMP, CLPTM1, CMKLR2, CNN2, CNNM1, CNNM2, CNOT6, CNPPD1, CNR2, CNTRL, COASY, COL15A1, COL17A1, COL18A1, COL20A1, COL24A1, COL26A1, COL27A1, COL2A1, COL4A2, COL5A3, COL6A2, COL6A3, COL6A5, COL7A1, COL9A3, COMT, COQ5, CORT, CPA4, CPAMD8, CPEB3, CPPED1, CPSF4, CPSF7, CPXM2, CRACD, CRB2, CRB3, CRISPLD2, CRNKL1, CRTAM, CRTC3, CRYBB3, CRYGB, CRYGD, CSF2RB, CSF3, CSPG4, CSRNP1, CST2, CTBP2, CTC1, CTDP1, CTSB, CTSD, CTSH, CTU2, CUEDC1, CUX1, CUX2, CWH43, CXCL16, CXXC1, CXorf58, CYBA, CYBRD1, CYFIP1, CYP11B2, CYP1A2, CYP20A1, CYP2A6, CYP2D6, CYP2D7, CYP2J2, CYSLTR1, CYTH3, DAAM1, DAG1, DAW1, DCANP1, DCHS2, DCPS, DCSTAMP, DDB2, DDI1, DDX51, DDX60L, DEF6, DENND1C, DENND2B, DENND4C, DEPDC5, DEPTOR, DEUP1, DFFB, DGCR6, DHCR7, DHX37, DIDO1, DISP3, DKC1, DKK1, DLG5, DLK1, DLX2, DMBX1, DMGDH, DMKN, DMXL2, DNAAF2, DNAAF5, DNAH11, DNAH12, DNAH14, DNAH17, DNAH2, DNAH3, DNAI2, DNAI7, DNAJA1, DNAJB5, DNAJC11, DNAJC25, DNAJC30, DNAJC6, DNHD1, DNMT1, DOCK1, DOCK11, DOCK6, DOP1B, DRC2, DRC7, DSEL, DSG4, DSP, DSPP, DST, DTL, DUSP5, DYDC2, DYNC2H1, DYNC2I1, DYNC2I2, EBF2, EBLN2, ECE2, ECHDC3, EDA2R, EDAR, EDDM3A, EDN1, EEF1D, EEIG1, EFCAB13, EFCC1, EFEMP2, EFR3B, EFS, EHBP1L1, EHD1, EHD2, EIF2AK4, EIF4G1, EIF5B, ELF3, ELFN2, ELSPBP1, EMILIN2, EN2, ENOSF1, ENPP3, ENPP7, ENTR1, ENTREP2, EP400, EPB41L1, EPB41L4B, EPCAM, EPHA2, EPHB4, EPN3, EPPK1, EPX, ERCC5, ERI2, ESPL1, ESPNL, ESYT2, ETAA1, ETFB, ETV7, EVC, EVC2, EVPL, EXD1, EXD3, EXO1, EXOC3, EXOC3L1, EXOC3L2, EXOC4, EXOSC2, F10, F2, F2RL1, FA2H, FAAP100, FAAP24, FAH, FAM131C, FAM13B, FAM149A, FAM151A, FAM161B, FAM167A, FAM170B, FAM180B, FAM181A, FAM186B, FAM187B, FAM193B, FANCE, FANCI, FARP2, FASN, FASTKD5, FAT2, FAT3, FAT4, FBLIM1, FBLN2, FBN3, FBXO16, FBXO17, FBXO39, FBXO44, FCGBP, FCHSD1, FCMR, FCRLA, FERMT1, FES, FETUB, FFAR1, FGF18, FGF21, FGFBP2, FGFR3, FHAD1, FHIP1B, FHOD3, FIP1L1, FIRRM, FKTN, FLRT1, FLT3LG, FLT4, FLYWCH1, FMN2, FN3K, FNDC1, FNDC11, FNDC8, FOXA1, FOXB1, FOXD4, FOXE1, FOXE3, FOXRED2, FREM2, FREM3, FRMD1, FRRS1, FRS2, FSIP2, FSTL4, FUT3, FZD5, GAA, GABRD, GAK, GAL3ST3, GALNT17, GALNT8, GALNT9, GALR1, GAREM2, GARIN1A, GARIN4, GARIN5B, GARRE1, GASK1A, GATA2, GATA5, GATD1, GATD3, GBF1, GCDH, GCN1, GDF15, GDPD5, GEMIN4, GEMIN5, GFER, GFI1, GFM1, GGA2, GGT6, GIGYF1, GIMAP2, GIMAP6, GJA3, GJA4, GJB7, GJD2, GLB1, GLB1L3, GLE1, GLI1, GLI2, GLI3, GLIS2, GLRA2, GLTPD2, GLYR1, GMEB2, GMPPA, GNG11, GNG8, GNLY, GOLGA4, GOLGA5, GOT2, GP1BA, GP6, GPATCH1, GPC1, GPER1, GPLD1, GPNMB, GPR101, GPR108, GPR142, GPR146, GPR149, GPR153, GPR156, GPR162, GPR174, GPR19, GPR37, GPR85, GPRIN2, GPS1, GRAMD4, GREB1, GREB1L, GRIK4, GRIN1, GRIN3B, GRIPAP1, GRK4, GRM6, GRM7, GRWD1, GSAP, GSDMA, GSE1, GTPBP3, GUCA1B, GUCY2D, GUK1, GYG2, GZMA, H6PD, HABP2, HACL2, HAGH, HAP1, HAPLN3, HAPLN4, HAS3, HASPIN, HCFC1, HCN4, HDAC10, HEG1, HELB, HEMK2, HEXA, HHAT, HHATL, HHIPL2, HIBCH, HIF3A, HINFP, HIP1R, HIVEP3, HK1, HK3, HLA-DQB1, HMGCL, HMGN4, HMMR, HNRNPM, HOXA7, HOXA9, HOXB3, HOXC4, HOXD12, HPCAL4, HPS1, HS3ST1, HS3ST6, HSD3B1, HSP90AB1, HSPB3, HSPB7, HSPG2, HTR1A, HYKK, IBSP, IBTK, ICAM1, ICAM3, ICE1, ICOSLG, IDI2, IFIT2, IFNK, IFNL2, IFT54, IFT74, IGDCC4, IGFN1, IGSF1, IGSF10, IGSF5, IGSF9B, IHO1, IKBKE, IL17RE, IL1RN, IL34, IL4R, INMT, INPP4A, INPP5A, INPP5B, INPP5E, INPP5J, INSL4, INSYN1, INTS6L, INVS, IPO7, IQCN, IQGAP2, IQGAP3, IRAK2, IRAK4, IRF2BP1, IRX1, ISG15, ISM2, ITGA11, ITGA4, ITGA9, ITGAX, ITGB2, ITIH5, ITM2C, ITPR3, ITPRID1, IYD, IZUMO2, JAG1, JMJD4, JMJD7-PLA2G4B, KANK1, KANK4, KATNB1, KCNF1, KCNG1, KCNG4, KCNH3, KCNJ12, KCNJ2, KCNK15, KCNN3, KCNV2, KCTD20, KDELR2, KDM2B, KDM4B, KDM4C, KDM5B, KEAP1, KHDRBS2, KHK, KIAA0586, KIAA1328, KIAA1614, KIAA1755, KIF17, KIF19, KIF1A, KIF20B, KIF25, KIF26A, KIF2B, KIF2C, KIF7, KIRREL3, KLC2, KLF17, KLHDC7A, KLHL25, KLHL30, KLHL33, KLHL7, KLK10, KLK14, KLK7, KLK9, KNL1, KPNA7, KREMEN1, KRI1, KRT12, KRT2, KRT32, KRT35, KRT36, KRT37, KRT38, KRT5, KRT71, KRT77, KRT84, KRTAP1-4, KRTAP24-1, KRTAP5-4, KRTAP9-1, KXD1, KY, KYNU, L1TD1, L3MBTL3, LAMA2, LAMA3, LAMA5, LAMB4, LAMC3, LAMP5, LARGE1, LARP6, LASP1, LATS2, LBX2, LCN12, LCN15, LCN8, LDLR, LDLRAP1, LEPROTL1, LGI2, LGMN, LGR6, LHB, LIAT1, LILRA4, LIMD1, LIMK2, LINS1, LITAF, LMAN1L, LMBR1, LMF1, LMNTD2, LMO7, LMTK2, LMX1B, LONP1, LOXL2, LPAR2, LRFN2, LRIT2, LRP1, LRP2, LRP5, LRRC27, LRRC43, LRRC46, LRRC52, LRRC56, LRRC8E, LRRIQ4, LRRK1, LRRN2, LRRN4, LRTM3, LSG1, LSM3, LSP1, LSR, LTBP4, LTF, LTK, LXN, LY96, LYPD4, LYPD5, MACF1, MAD2L1BP, MAF1, MAG, MAGEA10, MAGEA11, MAGEA4, MAGEC3, MAGEF1, MAK16, MAMDC4, MAML1, MAML2, MAML3, MAMLD1, MAN1A1, MAN2B2, MAP1B, MAP1LC3B2, MAP2K2, MAP3K4, MAPK11, MAPK15, MAPKBP1, MARCHF2, MARCHF4, MAST3, MAT1A, MATCAP1, MBD3L1, MBL2, MBOAT1, MBTPS1, MCC, MCHR1, MCM3AP, MCM7, MCMBP, MCOLN2, MDGA1, MEAK7, MED12, MED16, MED9, MEFV, MEGF11, MELK, MEN1, MEP1A, MEPCE, METTL22, METTL2A, METTL4, MFHAS1, MFSD6L, MGA, MGAM, MGAT1, MGAT5B, MGME1, MIB2, MICAL2, MICAL3, MIDEAS, MIEF2, MINAR1, MINDY1, MINK1, MLKL, MLLT6, MLST8, MMP25, MMP9, MMS19, MOB3C, MOCOS, MPHOSPH8, MPND, MPP2, MPP3, MPPE1, MPPED1, MPRIP, MRC2, MRM3, MRNIP, MROH7, MRPL23, MRPL28, MRPL9, MRPS10, MRPS9, MS4A14, MS4A15, MSANTD3, MSGN1, MST1, MST1R, MT4, MTHFD1, MTMR11, MTOR, MTR, MTRF1L, MTRR, MTX1, MUC16, MUC2, MUC20, MUC4, MUC5B, MUS81, MVD, MYBPC2, MYCBPAP, MYF5, MYH13, MYH14, MYH3, MYH7, MYH7B, MYH9, MYLK2, MYMK, MYO16, MYO18A, MYO18B, MYO1C, MYO7B, MYO9B, MYOM2, MYOM3, MYOZ3, MYPN, MYRF, MYRIP, N4BP3, NAA60, NACAD, NAGA, NAGPA, NAP1L5, NAPRT, NARF, NAT2, NAV2, NAV3, NAXE, NBEAL2, NCAN, NCAPD2, NCOR2, NCR1, NDC80, NEB, NECAB3, NECTIN1, NEFM, NEO1, NEUROG2, NFATC1, NFKB2, NHERF4, NIBAN1, NIBAN2, NID2, NIPAL4, NISCH, NKAIN4, NKTR, NLGN2, NLRC4, NLRC5, NLRP12, NLRP13, NLRP2, NLRP3, NLRP5, NLRP6, NLRP7, NLRP8, NLRP9, NLRX1, NMRAL1, NMT1, NMT2, NMUR2, NOC2L, NOD1, NOD2, NOLC1, NOP14, NOP53, NOP56, NOS2, NPAS1, NPC1, NPC1L1, NPHP4, NPHS1, NPHS2, NPTX1, NQO2, NR1H3, NR1I2, NRCAM, NRK, NRP2, NSD1, NSUN4, NTMT2, NTRK2, NUB1, NUBP2, NUDCD3, NUDT12, NUDT16, NUMA1, NUP153, NUP155, NUP160, NUP210, NUP214, NUP43, NWD1, NYAP1, OAF, OAS1, OAS3, OASL, OBSCN, OBSL1, OCA2, ODAD1, ODF1, ODF2, ODF4, OGDH, OGFOD2, OLFM2, ONECUT2, OPN1LW, OPN4, OPTN, OR10A6, OR10G3, OR10S1, OR10X1, OR11L1, OR13G1, OR13H1, OR14A16, OR1B1, OR1C1, OR1I1, OR1L8, OR1N1, OR2AE1, OR2B11, OR2C1, OR2D2, OR2K2, OR2Y1, OR4C11, OR4C16, OR4K1, OR4K14, OR4K2, OR4X1, OR51B2, OR51B5, OR51F1, OR51I1, OR51Q1, OR51V1, OR52B4, OR52E2, OR52R1, OR56A4, OR5AS1, OR5B17, OR5B2, OR5B3, OR5F1, OR5H14, OR5M10, OR5M3, OR5T1, OR5T2, OR6C70, OR6K6, OR6N1, OR6P1, OR6S1, OR7A17, OR7G1, OR7G3, OR8B4, OR8D1, OR8U3, ORAI1, OSBPL11, OTOGL, OTOP3, OTUD6B, OVGP1, OXER1, P2RY13, P2RY2, PADI4, PAG1, PAIP2B, PALD1, PALMD, PAPLN, PAQR6, PAQR9, PARD3, PARP10, PARP4, PARVA, PARVG, PASD1, PATL2, PATZ1, PAX2, PAXIP1, PBXIP1, PCARE, PCDH1, PCDH12, PCDHAC1, PCDHB5, PCDHB8, PCDHGA1, PCDHGA8, PCDHGB4, PCDHGC4, PCK2, PCNT, PCNX1, PCNX3, PCSK6, PCSK7, PCSK9, PCTP, PDE2A, PDE6A, PDE6C, PDE9A, PDGFA, PDHA1, PDIA2, PDK2, PDLIM4, PDLIM7, PDZD2, PDZRN4, PEAR1, PELO, PER1, PEX10, PEX11G, PFAS, PFKL, PFKP, PGAM5, PGAP6, PGBD3, PGLS, PGLYRP2, PGM5, PHACTR4, PHC1, PHKG1, PHRF1, PHTF2, PHYHIP, PI4KB, PIAS4, PIDD1, PIEZO1, PIEZO2, PIGC, PIGF, PIGZ, PIH1D1, PIK3CG, PIKFYVE, PILRB, PIP4K2B, PITPNM1, PITRM1, PKD1L2, PKMYT1, PKNOX1, PLA2G4A, PLAT, PLCB3, PLCD3, PLEC, PLEKHA5, PLEKHG1, PLEKHG2, PLEKHG6, PLEKHH2, PLEKHN1, PLIN1, PLIN4, PLK2, PLOD2, PLPP4, PLPP7, PLSCR3, PLXNA1, PLXNB1, PLXNB2, PLXNB3, PLXND1, PMF1, PML, PNLIPRP3, PNMA8A, PNN, PNO1, PNPLA7, POLD1, POLE, POLQ, POLR2E, POLR3B, POM121L12, POR, POU6F2, PPA2, PPAN-P2RY11, PPP1R21, PPP1R3A, PPP1R3G, PPP6R2, PPRC1, PRAME, PRDM16, PRELP, PRF1, PRG2, PRICKLE2, PRICKLE4, PRKAR1B, PRKCB, PRKCG, PRKD2, PRMT2, PRMT2IP, PRMT7, PRNP, PRODH, PROZ, PRPF8, PRPH2, PRR23A, PRR30, PRRC2B, PRRG2, PRRT2, PRSS38, PRSS57, PRUNE2, PRX, PSAPL1, PSCA, PSEN2, PSMA4, PSMC6, PSMD5, PSMD8, PSPH, PTCH2, PTDSS2, PTGDS, PTGES2, PTH2R, PTPN12, PTPN21, PTPN23, PTPN5, PTPRF, PTPRN2, PTPRS, PTPRU, PTX4, PUDP, PXDNL, PXYLP1, PYROXD1, PYY, QSOX1, QSOX2, R3HCC1, R3HCC1L, RAB11FIP3, RAB38, RABEP1, RABL6, RAD21L1, RAD50, RADIL, RAI1, RAMP1, RAPGEF1, RAPGEF3, RAPSN, RARA, RASA3, RASL12, RASSF1, RASSF7, RAVER1, RBBP6, RBM19, RBM20, RBM27, RBM33, RBM34, RBM47, RBMS2, RBMXL2, RBMXL3, RCBTB1, RECK, REM1, RESF1, RET, RFWD3, RFX5, RFX8, RGL3, RGMA, RGS3, RHBDF2, RHO, RHOD, RHOT2, RHPN2, RIBC2, RIC8A, RIF1, RILPL1, RIPK4, RIPOR3, RIT1, RMI1, RNF123, RNF213, RNF40, RNH1, ROR1, ROR2, RP1L1, RPGRIP1, RPP38, RPS16, RPS2, RPS20, RPS25, RPS26, RPS4X, RPS6, RPS6KA1, RPS6KA2, RPTOR, RRAS, RRBP1, RREB1, RRM1, RRP12, RRP7A, RSAD1, RSL24D1, RTL1, RTL4, RTL5, RTL8B, RTP1, RTP2, RTP4, RUFY1, RYR1, RYR3, S100Z, SACK1H, SACS, SALL2, SALL4, SAMD15, SAMD5, SARDH, SART1, SAXO4, SAXO5, SBNO2, SBSPON, SCAI, SCAP, SCARF1, SCN10A, SCN5A, SCRIB, SCUBE2, SDCCAG8, SDHA, SDK1, SDK2, SDR39U1, SEC14L1, SEC14L4, SEC14L5, SEC14L6, SEC16A, SEMA4B, SEMA5A, SEMA6C, SEMA7A, SENP5, SENP8, SERPINB2, SERPINB7, SERPINB8, SERPINF1, SERTAD3, SETD1B, SF3B2, SFI1, SFRP2, SFTPC, SGCZ, SH2B1, SH2D2A, SH3BP2, SH3BP4, SH3RF2, SH3TC1, SH3TC2, SHD, SHISAL1, SHMT1, SHROOM3, SHROOM4, SIGIRR, SIGLEC11, SIGLEC16, SIM2, SIRAL2, SIX5, SIX6, SKIL, SLC12A5, SLC12A7, SLC12A8, SLC15A4, SLC17A9, SLC1A7, SLC22A12, SLC22A15, SLC22A16, SLC22A24, SLC22A7, SLC25A10, SLC25A19, SLC27A2, SLC27A4, SLC28A1, SLC2A1, SLC2A14, SLC2A4, SLC2A4RG, SLC30A9, SLC34A1, SLC35C1, SLC35G2, SLC35G6, SLC38A10, SLC38A12, SLC38A8, SLC39A12, SLC39A13, SLC39A4, SLC41A3, SLC45A4, SLC4A3, SLC52A3, SLC5A11, SLC5A6, SLC67A2, SLC7A10, SLC7A6OS, SLC7A7, SLC9A4, SLC9A8, SLCO1C1, SLCO2A1, SLCO4A1, SLF2, SLFNL1, SLIT3, SLITRK2, SLK, SMARCAL1, SMC4, SMCR8, SMG6, SMG8, SMOX, SMR3B, SMTN, SMTNL1, SMTNL2, SMYD4, SNAI3, SNAP47, SNAPC4, SNED1, SNN, SNX19, SNX29, SNX8, SOCS6, SOHLH1, SOX21, SPAG1, SPATA13, SPATA2, SPATA20, SPATA31E1, SPATA33, SPECC1, SPECC1L, SPG7, SPHK2, SPMIP8, SPTA1, SPTAN1, SPTBN4, SPTBN5, SQSTM1, SRA1, SRARP, SRPK1, SRRM2, SRRM4, SRRT, SRSF2, SSC5D, SSTR5, ST6GAL2, STAB1, STAB2, STAP2, STARD8, STEAP3, STK10, STK17A, STK31, STK33, STOX2, STPG3, STXBP2, SUGP1, SULT2B1, SUN1, SUPT16H, SUPT5H, SUPT6H, SUPT7L, SV2C, SVEP1, SWAP70, SYK, SYNE1, SYNE2, SYNE3, SYNE4, SYNGR4, SYNM, SYT15, SYT3, SYT8, SYTL1, SYTL3, TACC2, TACC3, TAF3, TAF4B, TAGLN, TAL1, TAMM41, TANC1, TAPBPL, TAS2R42, TASL, TASOR, TASOR2, TBC1D25, TBCD, TBL3, TBX2, TBX4, TBX6, TCAP, TCF20, TCF25, TECTA, TEKT3, TELO2, TENT5D, TES, TET1, TEX55, TFB1M, TFIP11, TFR2, TGFBRAP1, TGM5, TGM6, TGS1, TH, THAP4, THEMIS2, THRAP3, THSD7B, THTPA, THUMPD3, TIAM2, TIGD2, TIMELESS, TIRAP, TJAP1, TJP2, TJP3, TKFC, TLE6, TLN2, TLR3, TLR8, TMA16, TMC3, TMC4, TMC6, TMC8, TMCC2, TMCO4, TMCO6, TMED10, TMED2, TMED4, TMEM108, TMEM132A, TMEM132D, TMEM143, TMEM177, TMEM181, TMEM184A, TMEM198, TMEM25, TMEM270, TMEM38B, TMEM44, TMEM51, TMEM61, TMEM9, TMEM91, TMIGD2, TMPRSS13, TMPRSS5, TMPRSS6, TMPRSS9, TMUB2, TNFAIP3, TNFRSF10D, TNFRSF11A, TNFRSF13B, TNFRSF17, TNFRSF19, TNFRSF1A, TNFRSF1B, TNFSF15, TNIP2, TNK1, TNKS, TNN, TNRC18, TOB1, TOGARAM2, TOP1MT, TOP6BL, TOPORS, TP53BP1, TP73, TPCN2, TPO, TPSG1, TRAF7, TRAFD1, TRAK1, TRAP1, TRAPPC9, TRDN, TRH, TRIM22, TRIM3, TRIM34, TRIM51, TRIM56, TRIM66, TRIO, TRIOBP, TRIP10, TRMO, TRNAU1AP, TRPC6, TRPM4, TRPV1, TRRAP, TSC2, TSC22D1, TSEN15, TSPAN32, TSSC4, TTC27, TTC39A, TTF2, TTI2, TTLL1, TTLL3, TTLL4, TTLL8, TTLL9, TTYH2, TUBA1C, TUBGCP3, TUBGCP6, TULP2, TXNDC15, TXNDC2, TXNRD2, TYW2, UAP1L1, UBA2, UBASH3A, UBQLN3, UBR7, UBXN6, UCK1, UCMA, UCN3, UCP2, UFSP1, UHRF1, ULK1, ULK2, ULK3, ULK4, UMODL1, UNC13D, UNKL, UPK3A, UPK3B, UQCC3, URB1, URGCP, USE1, USH1G, USHBP1, USO1, USP10, USP17L2, USP20, USP26, USP29, USP33, USP40, USP44, USP45, USP48, USP49, USP8, UVSSA, VAC14, VAV2, VCAN, VCF1, VEZT, VNN1, VPS50, VSIG10L, VSIG8, VTN, VWA3B, VWA5B1, VWF, WDFY4, WDR25, WDR36, WDR38, WDR43, WDR62, WDR87, WDR91, WDR93, WHRN, WNK1, WNK2, WRAP73, WWC1, WWP2, XAF1, XIRP1, XIRP2, XKR9, XPC, XRCC1, XRCC6, YEATS4, YIF1B, YWHAB, ZAN, ZBED4, ZBTB38, ZBTB40, ZBTB46, ZBTB49, ZBTB7B, ZC3H3, ZC3HAV1, ZEB1, ZFAT, ZFHX3, ZFP41, ZFP62, ZFP91, ZFPM1, ZFTRAF1, ZFYVE26, ZFYVE28, ZGPAT, ZMYM1, ZMYM5, ZNF10, ZNF100, ZNF107, ZNF141, ZNF142, ZNF16, ZNF177, ZNF181, ZNF185, ZNF205, ZNF208, ZNF214, ZNF215, ZNF227, ZNF229, ZNF280A, ZNF302, ZNF319, ZNF324, ZNF333, ZNF354C, ZNF358, ZNF382, ZNF384, ZNF407, ZNF419, ZNF423, ZNF429, ZNF454, ZNF469, ZNF480, ZNF497, ZNF500, ZNF507, ZNF530, ZNF532, ZNF534, ZNF536, ZNF543, ZNF554, ZNF567, ZNF568, ZNF57, ZNF574, ZNF579, ZNF597, ZNF598, ZNF607, ZNF608, ZNF623, ZNF628, ZNF646, ZNF668, ZNF671, ZNF681, ZNF687, ZNF695, ZNF7, ZNF701, ZNF71, ZNF716, ZNF724, ZNF737, ZNF74, ZNF777, ZNF778, ZNF83, ZNF830, ZNF831, ZNF835, ZNF860, ZNF862, ZNHIT2, ZNRF4, ZP3, ZSCAN18, ZSCAN5C, ZXDC, ZZEF1
Column: pone.0101412.s007.xls-Skin-Unnamed_3
Caption: at a depth of 20 reads per SNV (all these SNVs are supplied in **file S1**)  Tables containing all tissue-specific SNVs from individual C.(XLS)  Click here for additional data file

Paper: PMC4077829 (part 3 of 15)
